Source: Rummagene, which extracts columns of genes from supplementary tables. Genes are given as human symbols even where the study used another organism, and not in the table's order.

Genes (11): ADRB3, BAG4, CACNB2, FRMD4B, KCNA4, KLF10, PPARGC1B, PTGES, SERINC2, TNNT2, TUBB3
Column: pone.0201838.s004.xlsx-Lists-Cardiovascular_disease
Caption: in Fig 2. Among the top 100 disease-related categories, 73 were associated with “cancer” (**S2 Table**)  Top hundred annotation terms associated by IPA with the list of candidate genes.(XLSX)  Click here for additional data file

Genes (28): CACNB2, CBL, CST3, EIF2AK2, FGFR1, FNBP1, FSHB, GALNS, GPAT2, HERC1, KIF13B, KLF10, NKX2-2, NOTCH2, PHGDH, PPARGC1B, PRRX2, PTGES, SDK2, SLC36A4, SLITRK5, SMAD3, SPTBN1, SYNDIG1, TEAD4, THBS4, THY1, TOR1A
Column: pone.0201838.s004.xlsx-Lists-Cellular_Development

Genes (8): ADRB3, FGFR1, PINX1, SMAD3, SYNDIG1, THBS4, TRIM10, TUBB3
Column: pone.0201838.s004.xlsx-Lists-Connective_Tissue_Disorders

Genes (67): ADAM30, ANKRD39, ARRDC4, C9orf78, CACNB2, CAPG, CBFA2T3, CBL, CDH8, CDK14, CRBN, CST3, DENND2B, EIF2AK2, ELMOD3, FER1L6, FGFR1, FNBP1, FRMD4B, FSTL5, GPAT2, GPKOW, GZF1, HERC1, HMGCS2, ITIH2, ITIH5, KLF10, MTX3, NEK6, NSUN6, PABPN1L, PAX1, PHGDH, PINX1, PLPP5, PPARGC1B, PROM2, RETSAT, RIN2, SDK2, SECISBP2L, SERINC2, SHC4, SLC36A4, SLITRK5, SMAD3, SMOX, SPTBN1, SRGAP1, STK33, SULT6B1, TEAD4, TEPSIN, THY1, TLN2, TNNT2, TRIM10, TRIM26, TRIM62, TRIM66, TRPM8, TUBB3, UGT1A1, USP2, USP20, WDR27
Column: pone.0201838.s004.xlsx-Lists-Gastrointestinal_Disease

Genes (7): EIF2AK2, SMAD3, TRIM10, TRIM15, TRIM26, TRIM62, TRIM66
Column: pone.0201838.s004.xlsx-Lists-Inflammatory_Response

Genes (6): ADRB3, C1QTNF5, CST3, FRMD4B, MFRP, SERINC2
Column: pone.0201838.s004.xlsx-Lists-Ophthalmic_Disease

Genes (6): DAPK2, EIF2AK2, FGFR1, NEK6, STK33, THY1
Column: pone.0201838.s004.xlsx-Lists-Post-Translational_Modification

Genes (146): ACER1, ACTR1B, ADAM30, ADGRA2, ADGRD2, ADRB3, ANKRD23, ANKRD39, ANKRD6, AP2B1, ARRDC4, ASB6, ATP8B4, BAG4, C1QTNF5, C9orf78, CACNB2, CAPG, CBFA2T3, CBL, CDC42EP4, CDH8, CDK14, CEP131, CIAO2A, CNNM3, COX5B, CRBN, CST3, CST8, DAPK2, DDHD2, DENND2B, DTWD1, EIF2AK2, ELMOD3, FAHD2A, FAM227B, FER1L6, FGFR1, FNBP1, FOXN3, FRMD4B, FSHB, FSTL5, GALNS, GLRX3, GOT1L1, GPAT2, GPKOW, GZF1, HEATR9, HERC1, HMGCS2, ITIH2, ITIH5, KCNA4, KCNIP3, KCNU1, KCTD3, KIF13B, KLF10, LACTB2, LAD1, LETM2, LSM1, MCAM, MFRP, MMP28, MRPL46, MTX3, NAPB, NDUFAF5, NEK6, NKX2-2, NOTCH2, NSD3, NSUN6, NTMT1, P3H4, PABPN1L, PAX1, PGBDF, PHGDH, PINX1, PLPP5, PPARGC1B, PROM2, PRRX2, PSMB7, PTBP3, PTGES, RAB11FIP1, REG4, RETSAT, RIN2, RRAGD, SDK2, SECISBP2L, SERINC2, SH2D6, SHC4, SLC24A3, SLC36A4, SLC38A10, SLC39A11, SLITRK5, SMAD3, SMOX, SPTBN1, SRGAP1, STK33, SULT6B1, SYNDIG1, TAF15, TEAD4, TEPSIN, THBS4, THY1, TLE6, TLN2, TNNI1, TNNT2, TOR1A, TOR1B, TRAM1, TRAPPC2L, TRIM10, TRIM15, TRIM26, TRIM39-RPP21, TRIM62, TRIM66, TRNT1, TRPM8, TSPAN11, TSPAN9, UGT1A1, USP2, USP20, WDR27, XKR6, XKR9, ZNF385D, ZNF697, ZNF892
Column: pone.0201838.s003.xlsx-Table_S1-Unnamed_6
Caption: the vicinity of protein coding genes with a human orthologue (see S1 Fig and **S1 Table**)  List of candidate genes for DFTD-driven selection in the Tasmanian devil.(XLSX)  Click here for additional data file

Genes (141): ACER1, ACTR1B, ADAM30, ADGRA2, ADRB3, ANKRD23, ANKRD39, ANKRD6, AP2B1, ARRDC4, ASB6, ATP8B4, BAG4, C1QTNF5, C9orf78, CACNB2, CAPG, CBFA2T3, CBL, CDC42EP4, CDH8, CDK14, CEP131, CIAO2A, CNNM3, COX5B, CRBN, CST3, CST8, DAPK2, DDHD2, DENND2B, DTWD1, EIF2AK2, ELMOD3, FAHD2A, FAM227B, FGFR1, FNBP1, FOXN3, FRMD4B, FSHB, FSTL5, GALNS, GLRX3, GPAT2, GPKOW, GZF1, HEATR9, HERC1, HMGCS2, ITIH2, ITIH5, KCNA4, KCNIP3, KCNU1, KCTD3, KIF13B, KLF10, LACTB2, LAD1, LETM2, LSM1, MCAM, MFRP, MMP28, MRPL46, MTX3, NAPB, NDUFAF5, NEK6, NKX2-2, NOTCH2, NSD3, NSUN6, NTMT1, P3H4, PABPN1L, PAX1, PGBDF, PHGDH, PINX1, PLPP5, PPARGC1B, PROM2, PRRX2, PSMB7, PTBP3, PTGES, RAB11FIP1, REG4, RETSAT, RIN2, RRAGD, SDK2, SECISBP2L, SERINC2, SH2D6, SHC4, SLC24A3, SLC36A4, SLC38A10, SLC39A11, SLITRK5, SMAD3, SMOX, SPTBN1, SRGAP1, STK33, SULT6B1, SYNDIG1, TAF15, TEAD4, TEPSIN, THBS4, THY1, TLE6, TLN2, TNNI1, TNNT2, TOR1A, TOR1B, TRAM1, TRAPPC2L, TRIM10, TRIM15, TRIM26, TRIM39-RPP21, TRIM62, TRIM66, TRNT1, TRPM8, TSPAN11, TSPAN9, UGT1A1, USP2, USP20, WDR27, XKR9, ZNF385D, ZNF697
Column: pone.0201838.s003.xlsx-Table_S1-Unnamed_7

Paper: PMC6089428
